Paper: PMC8466445
Gene lists read by software from the paper's tables and supplementary files (Rummagene). Names were converted to human gene symbols, whatever the organism studied; row order is not kept.

Column: cells-10-02258.nxml--Target
Caption: [80]. There have been several trials which have evaluated TLR agonists as adjuvants (see **Table 2**)  Shown in the table is a list of PPR agonists that have been tested in clinical trials as vaccine adjuvants. Indicated is the viral infection, the name of the molecule, its target and the clinical trial information such as the trial number, the phase it has reached and the current status. HBV—hepatitis B virus; HIV—human immunodeficiency virus; HPV—human papillomavirus; HSV—herpes simplex virus; IAV—influenza A virusTLR4TLR7TLR7/8TLR9TLR3NOD2TLR5
Genes (6): NOD2 TLR3 TLR4 TLR5 TLR7 TLR9
